Paper: PMC3272453
Source: Rummagene, which extracts columns of genes from supplementary tables. Genes are given as human symbols even where the study used another organism, and not in the table's order.

Column: v1.xml-Table_1-Gene
Genes (5): KCNMA1, WWC1, NOS3, RORA, PLG
